Paper: PMC6504211 (part 1 of 4)
Gene lists read by software from the paper's tables and supplementary files (Rummagene). Names were converted to human gene symbols, whatever the organism studied; row order is not kept.

Column: JEM_20190185_TableS1.xlsx-Table_S9-Supplementary_Table_S9_-_Gene_list_for_Baylor_whole_blood_module
Caption: Tables S1-S9 (XLS)
Genes (80): ABCC3 ABLIM3 ACRBP ACSBG1 ALOX12 ASAP2 BEND2 BEX3 BMP6 C1orf198 CABP5 CALD1 CAVIN2 CLDN5 CLEC1B CMTM5 CTDSPL CTTN CXCL5 DAB2 DIPK1B DNM3 EGF ENDOD1 F13A1 FHL1 FSTL1 GNAZ GNG11 GP6 GP9 GRAP2 GUCY1A1 H2AC11 HOMER2 ITGA2B ITGB5 JAM3 LGALSL LY6G6F MEIS1 MGLL MMD MMRN1 MPL MTURN MYL9 MYLK NDUFAF3 NRGN NT5M PARVB PDE5A PDLIM1 PF4V1 PGRMC1 PPBP PROS1 PTGS1 RBPMS2 SAMD14 SCGB1C1 SEC14L5 SELP SH3BGRL2 SLC24A3 SLC8A3 SPARC SPOCD1 SYTL4 TFPI TMEM40 TNFSF4 TNNC2 TREML1 TSC22D1 TSPAN33 TSPAN9 TUBB1 VWF

Column: JEM_20190185_TableS1.xlsx-Table_S9-Unnamed_1
Caption: Tables S1-S9 (XLS)
Genes (27): BATF2 CMPK2 CXCL10 DDX60 EPSTI1 HERC5 HES4 IFI44 IFI44L IFIT1 IFIT3 IFITM3 ISG15 LAMP3 LY6E MX1 OAS1 OAS2 OAS3 OASL OTOF RSAD2 RTP4 SERPING1 SPATS2L TRIM6 XAF1

Column: JEM_20190185_TableS1.xlsx-Table_S9-Unnamed_2
Caption: Tables S1-S9 (XLS)
Genes (51): ABHD18 AHR ALPP ANKRD13D ANKRD30B ANXA11 CAPN15 CSF2RA DNAJC28 EIF2AK4 ERGIC1 EVI5 FARSB GALNT3 HACD4 HAUS2 HECTD2 HSD17B7 ICA1 ICA1L KIAA0408 LMOD3 MAGT1 MCM8 MIA2 PAK2 PBLD PHF20L1 PIP4K2B PPM1B PPP2R3A PTP4A2 RAX2 RNF213 SLC25A20 SLC25A51 SLC5A8 SSR2 SUMO4 SZT2 TDRD1 TTC8 USP49 YRDC ZNF14 ZNF223 ZNF486 ZNF600 ZNF785 ZNF786 ZNF93

Column: JEM_20190185_TableS1.xlsx-Table_S9-Unnamed_3
Caption: Tables S1-S9 (XLS)
Genes (75): ADAM15 ADAM18 ADCY10 ADRA1A AGPAT3 AMFR ANKRD40 ASIC4 BIRC2 CALN1 CBX5 CCDC85B CCL7 CDH9 CFI CLRN1 CRB2 DGKB DLG5 EML1 FBXL19 FGL1 FLVCR1 GNAS GPR137 HACE1 HNRNPUL1 ING1 JADE1 JPH2 KALRN KCNJ10 KREMEN2 LMAN1 LMTK1 MLLT3 MOS MSI2 NBPF1 NEO1 NRIP3 OR2T35 PDE4DIP PDE6C PLP1 PPP1R16A RAD17 RFNG RFX3 SACK1F SCFD2 SELPLG SHISA4 SLC19A2 SLC26A2 SLC27A6 SLC39A7 SPG21 SPRR1A STK11 STK16 STRN TECPR2 TIMM10B TMEM186 TMEM207 TRIM43 TRIM73 TUBA3D TUBB4B TULP2 WDR26 ZBTB7A ZNF180 ZNF557

Column: JEM_20190185_TableS1.xlsx-Table_S9-Unnamed_4
Caption: Tables S1-S9 (XLS)
Genes (64): AHSP ALAS2 ANK1 ARHGEF12 ARL4A BBOF1 BCL2L1 BNIP3L BPGM BSG CA1 CHPT1 CISD2 CMBL CTNNAL1 DNAJA4 DYRK3 EPB42 FECH GFUS GMPR GPR146 GYPB GYPE HBD HMBS IFIT1B IGF2BP2 KANK2 KLF1 KRT1 MICAL2 MIMS2 MXI1 NFIX NPRL3 NUDT4B OSBP2 PIP4K2A PITHD1 PLEK2 RBM38 RHAG SELENBP1 SIAH2 SLC14A1 SLC1A5 SLC2A1 SLC4A1 SLC6A8 SLC6A9 SLC7A5 SNCA TBCEL TENT5C TGM2 TLCD4 TMCC2 TMOD1 TNS1 TRIM10 TRIM58 XK YOD1

Column: JEM_20190185_TableS1.xlsx-Table_S9-Unnamed_5
Caption: Tables S1-S9 (XLS)
Genes (74): ADIPOR1 AP2A1 ASCC2 ATP6V0C BCL2L1 CARM1 CDC34 CNPPD1 DCAF12 DCAF6 DMTN DPM2 E2F2 ESPN FAM117A FAXDC2 FBXO7 FLCN GATA1 GLUL GRINA GSPT1 GUCD1 GUK1 GYPC HAGH HBG1 HBG2 HBQ1 HMBS HPS1 KEL LGALS3 MAP2K3 MBNL3 MCOLN1 MKRN1 MXI1 MYL4 ODAD4 PBX1 PDZK1IP1 PHOSPHO1 PLVAP PRDX2 PSMF1 R3HDM4 RAB2B RAB3IL1 RANBP10 RNF11 RNF123 RUNDC3A SEC14L4 SESN3 SLC25A37 SLC25A39 SPTA1 SRRD ST6GALNAC4 STRADB TCP11L2 TESC TGM2 TMEM63B TMEM86B TMPRSS9 TPGS2 TSPAN5 UBALD1 UBE2O UBXN6 VCF1 VWCE

Column: JEM_20190185_TableS1.xlsx-Table_S9-Unnamed_6
Caption: Tables S1-S9 (XLS)
Genes (117): ABHD2 ACSL1 ACSL4 ADGRG3 ALOX5 ANKRD33 APMAP AQP9 B4GALT5 BASP1 BCL6 BST1 CCPG1 CD55 CD63 CDA CEACAM4 CEBPB CEBPD CKAP4 CREB5 CRISPLD2 CSF3R CST7 CYP4F3 DGAT2 DHRS13 DUSP1 DYSF EPAS1 ETS2 EXOC6 F5 FAR2 FLOT1 FLOT2 FOLR3 FPR2 FUT7 GCA GLT1D1 GNG10 GPR160 HAUS4 HCK HMGB2 IL17RA IL1RAP IL1RN IRAG1 ITGAM KCNJ15 KLHL2 LILRA3 LIN7A LTB4R LY96 MANSC1 MEGF9 MKNK1 MME MMP25 MSRB1 NAMPT NCF4 NFIL3 NIBAN1 OR10G3 OSCAR PADI4 PDLIM7 PFKFB3 PGD PHC2 PHTF1 PLXNC1 PPP1R3D PROK2 PYGL QPCT RAB31 REPS2 RFX2 RGL4 RNF149 RNF24 ROPN1L S100A11 S100A9 SEMA4A SERPINA1 SIGLEC5 SIRPA SLA SLC11A1 SLC22A4 SLC26A8 SLC2A3 SLC37A3 SOD2 SRPK1 ST3GAL4 STEAP4 STX3 SULT1B1 TGFA TIMP2 TLR4 TLR6 TLR8 TRIB1 TRIM9 TSHZ3 USB1 VNN2 ZNF438 ZNF467

Column: JEM_20190185_TableS1.xlsx-Table_S9-Unnamed_7
Caption: Tables S1-S9 (XLS)
Genes (47): ANLN APOBEC3B ASPM AURKA AURKB BUB1 CCNA2 CCNB2 CDC20 CDCA5 CDKN3 CDT1 CENPA CENPM CENPN CEP55 CHEK1 CKS2 DLGAP5 DTL ELL2 GGH GINS2 HMMR KIF11 MCM4 MELK NCAPG NUSAP1 ORC1 PARPBP PCLAF PLK4 PRC1 PTTG1 RRM2 SLC2A5 SPAG5 TIMD4 TK1 TOP2A TPX2 TRIP13 TTK TYMS UBE2C UHRF1

Column: JEM_20190185_TableS1.xlsx-Table_S9-Unnamed_8
Caption: Tables S1-S9 (XLS)
Genes (48): AIM2 APOL6 CCL8 CEACAM1 DHX58 EIF2AK2 FBXO6 GALM GBP1 GBP3 GBP4 GBP5 GBP6 HELZ2 HERC6 IDO1 IFI35 IFIH1 IFIT2 IFIT5 IFITM1 IRF7 LAP3 LGALS3BP MOV10 MT1A MT2A OAS2 PARP10 PARP12 PARP14 PARP9 PLSCR1 PML RIGI SAMD9L SCO2 SOCS1 STAT1 STAT2 TIMM10 TNFAIP6 TNFSF10 TRIM22 UBE2L6 WARS1 ZBP1 ZNF684

Column: JEM_20190185_TableS1.xlsx-Table_S9-Unnamed_9
Caption: Tables S1-S9 (XLS)
Genes (145): ACAT2 ACTL6A AKR1B1 ALG8 ARL1 ASCC3 ATIC ATP5MC1 BCCIP BLMH BRIX1 BUD23 BZW2 CCT2 CDK4 CDK5RAP1 CHCHD10 CMTR2 CNPY4 COG6 CRYZ CSE1L CUTA CWC27 DCTPP1 DNAAF10 DNAAF5 DUSP12 EBAG9 EBNA1BP2 ECI2 EEF1E1 ELP4 ENOPH1 EXOSC6 EXOSC8 EXOSC9 FAIM FASN FH FN3KRP FTSJ1 GEMIN6 GNL2 GNL3 GOT1 GOT2 GRWD1 GTPBP4 HADH HDDC2 HNRNPR HSPA9 ICMT IDH3A ISOC1 ITFG2 KRT10 LAGE3 LEO1 LONP1 LSM7 LTV1 MAGED1 MANEA MCM3 MRPL1 MRPL24 MRPL3 MRPL32 MRPL38 MRPL39 MRPL46 MRPL50 MRPL58 MRPL9 MRPS12 MRPS17 MRPS30 MRPS33 MRPS34 MTERF3 MTX2 NFX1 NHP2 NIF3L1 NME1-NME2 NOP16 NTHL1 NUDT9 ORC5 PAICS PAK1IP1 PARP1 PDCD7 PDXP PGAM5 PHPT1 PIGP PMVK POLR2D POLR2H PPIH PRKRA PRMT1 PUM3 PUS7 PWP1 RABGGTB RANBP1 RNASEH1 RPF2 RPP40 RRP15 RTN4IP1 RUVBL2 SAAL1 SHMT2 SKIC3 SNRPA1 SNRPF SNU13 SSRP1 TEX10 TFAM TFB2M TGDS TIMM21 TOMM5 TRAP1 TSFM TTC4 UBE2G2 UFSP2 USP5 UTP4 VARS1 WDR12 WDR4 YARS2 ZC3H8 ZC3HC1 ZMYND19 ZNF621 ZNF664

Column: JEM_20190185_TableS1.xlsx-Table_S9-Unnamed_10
Caption: Tables S1-S9 (XLS)
Genes (45): ABCB1 ADGRG1 ADGRG5 AUTS2 CD160 CD8A CLIC3 CTSW EOMES FASLG FCRL6 FGFBP2 GNLY GPR68 GZMA GZMH GZMM HOPX IFNG IL2RB KIAA1671 KIR3DL2 KLRC3 KLRD1 KLRF1 KLRG1 KLRK1 MCOLN2 NCALD NCR3 NKG7 PLEKHF1 PPP2R2B PRF1 PRSS23 PYHIN1 RTL6 SAMD3 SBK1 SH2D2A SYTL2 TARP TGFBR3 TSEN54 ZNF683

Column: JEM_20190185_TableS1.xlsx-Table_S9-Unnamed_11
Caption: Tables S1-S9 (XLS)
Genes (53): ABLIM1 ADTRP ARMCX2 ATP8B2 AXIN2 BACH2 BCL11B BCL2 BICDL1 CCR7 CD248 CD28 CD3E CD40LG DHRS3 DOCK9 EDAR EEIG1 EPHA4 EPHX2 FCMR GAL3ST4 GPR183 HOOK1 HPCAL4 ICOS ID3 IL7R KLHL3 LEF1 LRATD2 LRRN3 LTBP3 MAL MAN1C1 NELL2 NSG1 PASK RETREG1 SELENOM SH3YL1 SLC16A10 SPOCK2 TBC1D4 TCEA3 TCF7 TESPA1 THNSL1 TMEM204 TNFRSF25 TRAT1 TXK ZNF329

Column: JEM_20190185_TableS1.xlsx-Table_S9-Unnamed_12
Caption: Tables S1-S9 (XLS)
Genes (28): AFF3 BANK1 BLK CCR6 CD19 CD72 CD79A CD79B CNTNAP2 COBLL1 CXCR5 E2F5 EBF1 FCER2 FCRL1 FCRL2 FCRL5 FCRLA HLA-DOA HLA-DOB MS4A1 NIBAN3 OSBPL10 SPIB STAP1 TCL1A TSPAN13 VPREB3

Column: JEM_20190185_TableS1.xlsx-Table_S9-Unnamed_14
Caption: Tables S1-S9 (XLS)
Genes (89): AARS1 ABCF1 ABTB3 ADSL AEN ALG3 ALKBH3 BMS1 BUB3 CCDC25 CCT3 CD81 CHCHD4 COG2 COX16 DDX47 DEXI DGCR6 DIMT1 DIS3L DNAJA3 DNMT1 EI24 EIF3G ELP3 EPRS1 GATB GEMIN4 GLO1 GORASP2 GPATCH4 HINT2 HMCES IMP3 ITPA KANSL2 LARS1 MBIP MIS12 MORC2 MRM3 MRPL11 MRPL35 MRPS33 NOL11 NOP2 NSMCE1 NUCLEOLIN NVL NXT1 OGFOD1 PCID2 PDCL3 PHB1 PHF10 PNPO POLR1C PRMT7 PRPF19 PSMC5 RAN REXO4 RIOK1 RIOK2 RP9 RPA2 RPUSD2 RPUSD4 RUSF1 RUVBL1 SAE1 SF3A3 SF3B3 SLC41A3 SNU13 SRPRB TECR TIMCC TMED3 TRA2B TSEN15 TSR2 UBIAD1 UBQLN4 VARS2 WDR54 ZNF428 ZNF671 ZNF689

Column: JEM_20190185_TableS1.xlsx-Table_S9-Unnamed_15
Caption: Tables S1-S9 (XLS)
Genes (73): ACOX1 ACTN1 ASAP1 C1RL C5AR1 CD58 CEP19 CHST15 CSF2RA CTBS CXCL1 CXCR1 CXCR2 DENND3 DENND5A DOCK5 ELF2 FAM53C FOS FPR1 FRAT1 FRAT2 GAB2 HLX IFRD1 IL13RA1 IL1B LAMP2 LRP10 LSMEM1 MBOAT7 MOSPD2 MTHFS MTMR3 MXD1 NCF4 NIBAN1 NINJ1 NLRP12 NUMB P2RY13 PACSIN2 PANX2 PDLIM7 PELI1 PFKFB4 PLPPR2 PTEN RNF141 RRAGD SIRPB1 SIRPD SKAP2 SLC19A1 SLC6A6 SMAP2 SPI1 SSH2 ST6GALNAC2 SVIL TBC1D14 TLE3 TLR6 TMEM71 TNFRSF10B TNFRSF10C TNFRSF1A TREML2 TSEN34 UBTD1 USP10 XPO6 ZDHHC18

Column: JEM_20190185_TableS1.xlsx-Table_S9-Unnamed_16
Caption: Tables S1-S9 (XLS)
Genes (57): ABI3 ADA2 ALDH2 AP1S2 ASGR1 CALML4 CARD9 CD1D CD33 CD36 CD86 CPNE8 CPVL CSF1R CST3 CYBB CYFIP1 DHRS4L2 DPYSL2 ENC1 FBP1 FZD2 GASK1B GPBAR1 HMOX1 HNMT KLF11 KLF4 KYNU LILRB1 LPAR1 LY86 MPEG1 MS4A14 MTMR11 NAAA NAGA NRROS OAF PDK4 PLXNB2 RIN2 RTN1 S1PR3 SCIMP SHTN1 SLC27A1 SLC2A6 SLC46A2 SLC7A7 SNX30 TGFBI TNS3 UBE2E2 VCAN VENTX ZFHX3

Column: JEM_20190185_TableS1.xlsx-Table_S9-Unnamed_17
Caption: Tables S1-S9 (XLS)
Genes (41): ARL4C BIN1 CD2 CD247 CD27 CD5 CD6 CD7 CD96 CHMP7 DYRK2 GPR18 GRPEL2 GZMK ITK ITM2A KLF12 LBH LCK LDHB LY9 MORC4 MTX3 NMT2 OCIAD2 PLCG1 PLEKHA1 PRKCH PRKCQ RASGRP1 SH2D1A SIGIRR SIRPG SKAP1 TC2N THEMIS TRMT11 ZAP70 ZNF256 ZNF827 ZNF831

Column: JEM_20190185_TableS1.xlsx-Table_S9-Unnamed_18
Caption: Tables S1-S9 (XLS)
Genes (93): ADRM1 AKAP8L AKNA APEH ARHGDIA ARMC7 ARMH3 ASMTL AXIN1 BCL7B CCDC97 CHD4 CHMP1A CORO7 CSRP1 CTDNEP1 DAXX DHPS DHX38 DPP9 ESS2 EXOC7 FAM3A FASTK FBXO46 FBXW5 FLNA GBF1 GMEB2 GON4L GRAMD4 GSTM4 HDAC6 INO80E INTS1 INTS11 INTS15 ITGAL KCTD13 LMF2 MED15 MUS81 NDRG3 OGDH PCNX3 PGLS PHF1 PIP5K1C PITPNM1 PKN1 PPP2R1A PPP6R1 PREB PSME3 PTPN23 RALY RBM10 RBM42 RPRD2 SAFB2 SFSWAP SH3BP1 SHC1 SPRYD3 SPSB2 SREBF1 STIM1 STK11IP STUB1 SUPT5H SYMPK SYT11 SYTL1 TBC1D10C TBCC TMEM219 TMEM259 TMEM62 TMEM80 TMUB1 TRIM26 TRPV2 TSLIG3C TSR3 TTLL12 UBAP2L USP21 VPS4A XAB2 ZFPM1 ZHX1 ZNF335 ZNF580

Column: JEM_20190185_TableS1.xlsx-Table_S9-Unnamed_19
Caption: Tables S1-S9 (XLS)
Genes (42): ALPL ANXA3 BMX CA4 CASP5 CLEC4D CR1 CYSTM1 FCAR FKBP5 GPR141 GRB10 IL18R1 IL18RAP IL1R2 IRAK3 KREMEN1 LIMK2 LMNB1 LRG1 MAPK14 MCEMP1 MCTP2 MGAM MMP9 NSUN7 OPLAH OSM PGLYRP1 PLIN4 PSG3 S100A12 S100P SAMSN1 SIPA1L2 SLC2A14 SLPI SOCS3 TLR5 VNN1 VNN2 WDFY3

Column: JEM_20190185_TableS1.xlsx-Table_S9-Unnamed_21
Caption: Tables S1-S9 (XLS)
Genes (68): AP2M1 ARL4A ATP6V0C ATXN1L BABAM1 BLVRB BMP2K BRD4 CDKL1 CENPV DDI2 ECSIT EIF2AK1 ELOF1 ERMAP FAXDC2 FBXO9 FIS1 FKBP8 FLCN FOXO3 FOXO4 GCAT GFOD2 GNA12 GPX1 GYPC HACD1 HDGF ICAM4 LRRC75A LSS LYL1 MAF1 MBNL3 MED25 MSI2 MUC6 NATD1 NINJ2 NSUN3 PIM1 PINK1 PNPLA2 POLL PPM1A PRR5 PTMS RETREG2 RILP RIPOR3 RNF10 RNF187 SERF2 SHARPIN SLC38A5 ST13 TANGO2 TGM2 TPRA1 TRIM10 UBB UBL7 WDR45 YIPF6 YPEL3 ZER1 ZNF653

Column: JEM_20190185_TableS1.xlsx-Table_S9-Unnamed_22
Caption: Tables S1-S9 (XLS)
Genes (46): ABHD17B CASP6 CD164 CEP57 CTCFL CYP51A1 DCAF13 DMXL1 EEF1B2 EIF1AX FAM162A HSPA4 IER3IP1 LSM6 MBNL2 NAP1L1 NLK NOP56 PABIR2 PMS1 PTGES3 PTMA REV3L RNASEH2B RPL14 RPL23 RPL27A RPL7 RPLP1 SBDS SMIM12 SMN1 SREK1 SRSF11 SUMO2 TAF9 THUMPD1 TMT1A TXNL1 UQCRH UTP3 VWA8 YIPF5 ZBTB11 ZBTB44 ZNF181

Column: JEM_20190185_TableS1.xlsx-Table_S9-Unnamed_23
Caption: Tables S1-S9 (XLS)
Genes (107): AKIRIN2 ALOX5AP APAF1 APBB1IP APH1B ATF6 ATG7 ATP6V0D1 B9D2 BRI3 CASP4 CDK14 CFLAR CHIC2 CHMP2A CHSY1 CKLF CLIC1 CNEP1R1 CSNK1D CSRNP1 CTNNA1 CYBA CYTH4 DDAH2 DIP2B DNTTIP1 ENTPD1 ERO1A ETV6 FBXL5 FCGR2A FHIP2A FTH1 GLA GLIPR2 GMPR2 GNG5 GRN HAPSTR1 HEBP2 HTATIP2 IFITM2 IFNAR1 IFNGR1 IFNGR2 IL10RB IRF2 ITPRID2 ITPRIP JDP2 LAMP2 LAT2 LITAF LRRK2 LSP1 LYN LYRM1 MAPK3 MEFV MICU1 MIDN MLKL MSRB2 MTX1 MVP MYD88 NAGK NCSTN NFKBIZ NT5C2 P2RY13 PCNX1 PDK3 PELO PHF21A PIM3 PLOD1 PRKCD RAB24 RALB RHOT1 RIPOR2 RIT1 RNASEL S100A6 SAT1 SBNO2 SELL SLC25A44 SLCO3A1 SNX10 SNX11 SNX27 SQOR STAT3 STAT5B STK17B STX10 TCIRG1 THOC5 TUT7 USP15 VAMP3 YIPF1 ZFP36 ZYX

Column: JEM_20190185_TableS1.xlsx-Table_S9-Unnamed_24
Caption: Tables S1-S9 (XLS)
Genes (93): ABCE1 ABHD15 AKAP11 ANAPC1 ANKRD46 ARL14EP ARMC1 ASF1A ATM BMI1 BUB3 CA5B CASD1 CBLB CCND2 CCSER2 CEP290 CLEC2D COQ10A CYP4V2 DOCK10 EHBP1 EP400 ESYT1 EXOSC5 FBXO21 FYN GGA2 GLOD4 HIBADH IFT74 IGIP KMT2A LANCL1 LPIN1 LRPPRC MAP3K4 MPRIP MRPS27 MTAP MTR NIFK NKRF NOC3L NPAT NT5DC1 NUP210 PEX3 PHF14 POGLUT1 POP5 PREPL PURA RLIG1 RRN3 SHLD2 SHQ1 SLAIN1 SLC25A36 SLC38A1 SLC39A10 SLC7A6 SMAD5 SMARCAD1 SRPK2 STK39 SUN1 SUPV3L1 TMEM109 TMEM116 TP53RK TRAF5 TSHZ1 TSPAN3 TSR1 TTC27 TTC3 TYW3 URI1 WDCP WDR36 WDR75 WWP1 XPO4 ZBTB9 ZMYND11 ZNF337 ZNF529 ZNF559 ZNF721 ZNHIT6 ZXDB ZZZ3

Column: JEM_20190185_TableS1.xlsx-Table_S9-Unnamed_26
Caption: Tables S1-S9 (XLS)
Genes (85): ACTG1 AKIRIN1 ARHGAP25 ARID4B AZIN1 B3GNT2 BACH1 BCL10 BROX BTBD1 C1orf56 C9orf72 CACUL1 CASP8 CCR2 CDC42 CLK1 CNN2 CNPY3 CRK CRLF3 CXCR4 DYRK1A ERBIN ERGIC1 FAM91A1 FBXO11 FCGR2A GIT2 GOLM2 H2AC6 H4C14 HAT1 HM13 HSPA6 IL6R ING3 IREB2 ISY1 LBR LYPLA1 MAEA MAT2B MBD2 MCL1 MDM4 MORC3 NBR1 NCOA2 NEK7 NPEPPS PDPK1 PGAM1 PGAM4 PHKB PICALM PLEKHB2 PSEN1 RASSF5 RB1 RNFT1 ROCK1 RP2 RPS6KA3 SF3B1 SLC25A24 SLC71A2 SNAP23 SPAG9 SPG21 SPTLC1 ST8SIA4 STAM2 TAGAP TCIRG1 TIA1 TOP1 TWF1 UEVLD USP4 VHL WAC WDR1 YWHAZ ZFAND6

Column: JEM_20190185_TableS1.xlsx-Table_S9-Unnamed_27
Caption: Tables S1-S9 (XLS)
Genes (227): ABHD16A ACAA1 ACSS2 ACTB AGPAT2 ALDOA ANKS1A ANTXR2 ANXA5 ARFGAP3 ARHGAP19 ARID3A ARIH1 ARPC3 ARPC5 ATG3 ATP6AP1 ATP6V0B ATP6V0E1 ATP6V1B2 ATP6V1C1 ATP6V1D AVL9 AZI2 BIN2 BNIP2 BTBD10 C1GALT1C1 CAB39 CAPZA2 CARD19 CASP9 CAST CCND3 CCR1 CD44 CD53 CEMIP2 CFP CHMP2A CHMP2B CHUK CLIP1 CMTM3 CMTM6 CNN2 COLGALT1 CRADD CSF2RA CSNK1D CTDP1 CTNNB1 CYB5R4 CYRIB DHRS7B DNAJB6 DPH3 DSE DUSP18 E2F3 EDEM2 EFHD2 EHD1 ELMOD2 FBXO30 FBXO38 FEM1C FERMT3 FKBP15 FKBP1A FLII FNDC3A FOSL2 FOXN2 FYB1 GADD45G GALNT4 GBE1 GMFG GNA13 GNA15 GNAI2 GNAI3 GNS GRB2 GRN GSK3B GSTO1 HCLS1 HEXB HHEX HK2 HOXA9 IGFLR1 IGSF6 ILK INSIG2 IRF2BPL KCTD21 KIAA0040 KIDINS220 KLHL6 KLHL8 LACTB LAMTOR3 LAPTM5 LBR LOXL3 LPCAT3 LPGAT1 LRRFIP2 LTA4H MAP1LC3B MAP3K8 MAPK1 MAPKAPK2 ME2 MFAP3 MIER1 MMADHC MON1B MS4A6A MSL3 NANS NDEL1 NDRG1 NDUFB3 NEU1 NFE2L2 NIN NOP10 NRDC OSTF1 OSTM1 OTUD1 PARP4 PCMT1 PGK1 PGM2 PHF20L1 PHKA2 PIK3CB PLA2G4A PPP1R10 PPP2R3C PPP2R5A PRCP PRKAA1 PRKAR1A PRR13 PSENEN PSMB3 PTAFR PTBP3 PTPN1 PTPRC PTTG1IP PXN RAB10 RAB1A RAB2A RAB5A RAB5IF RAB7A RABAC1 RAC2 RANBP9 RAP2C RASSF3 RB1CC1 RBMS1 RENBP RHOG RPS6KA1 RTN4 SAP30L SCYL2 SDF2 SELENOT SERPINB8 SFT2D1 SLC12A6 SLC15A3 SLC30A1 SLC49A4 SLC68A1 SLC71A2 SLK SNX13 SNX16 SPPL2A SRGN TBK1 TBXAS1 TKT TM9SF2 TMEM167B TMEM185B TMEM50A TMEM97 TMLHE TMOD3 TMUB2 TNFSF13B TOLLIP TOR1AIP1 TPM3 TRIOBP TRMT1L TUBA1A TXN TYROBP UBE2J1 UBE2W UBQLN2 USP3 USP9X VIM WSB1 YIPF4 ZDHHC3 ZMPSTE24 ZNF106 ZNF281 ZNF319 ZNF787 ZSWIM6

Column: JEM_20190185_TableS1.xlsx-Table_S9-Unnamed_28
Caption: Tables S1-S9 (XLS)
Genes (220): ACAD9 AFG3L2 AHSA1 AIFM1 AIP AK2 AKR1A1 AP4E1 ARPC5L ATG101 ATP1B3 ATP5PF ATPAF1 BCAT2 BOLA2 C19orf53 C1orf50 C5orf22 CCDC117 CCDC12 CCDC127 CCDC32 CDK2AP2 CFAP20 CHAMP1 CHMP4A CISH CLPP COPS6 COQ5 COX5A CSTF3 CTNNBL1 CUL1 CUL2 DAD1 DAP3 DARS1 DCTD DDT DDX1 DDX19A DDX39A DDX50 DESI2 DHFR2 DHX33 DNAJC8 DNPEP DRG1 ECH1 EDF1 EEF1D EIF3I EIF4G1 EIPR1 ERH ETFB EXOSC1 FAF1 FIP1L1 FKBP2 FNTA FOCAD GART GCDH GNA11 GNL1 GNPAT GOSR2 GTF2H5 GTF3C5 GTSF1 HCFC1 HDDC3 HDHD2 HIKESHI HINFP HMGCS1 HNRNPAB HNRNPM HPF1 HSD17B10 HSP90AB1 HSPA14 ICAM2 ID2 IFT27 INTS13 INTS9 KHSRP KIFAP3 LARP1 LCMT1 LSM2 MAD1L1 MDH1 MDH2 MDP1 MED10 MED19 METTL13 MIF MIOS MLEC MLH1 MPHOSPH6 MPV17 MRPL14 MRPL16 MRPL20 MRPL22 MRPL23 MRPL27 MRPL34 MRPL41 MRPL43 MRPL54 MRPS10 MRPS11 MRPS15 MRPS31 MRPS5 MRPS7 MRPS9 MTOR NASP NCAPD2 NDUFA13 NDUFA3 NDUFA8 NDUFA9 NDUFAF5 NDUFB11 NDUFB2 NDUFB8 NDUFS3 NDUFS5 NECAP2 NUBP1 NUDC NUDT2 NUP205 NUP37 NUTF2 OSBP OXA1L PAGR1 PARN PDHA1 PDIA4 PDSS2 PFDN1 PGRMC2 PIH1D1 PNKD POGK POLR1H PPIL3 PRDM4 PRPF38A PSMB2 PSMC3 PTDSS1 PTPN11 PYM1 RAP1GDS1 RNF4 RNPS1 RPP25L RPUSD3 RRS1 RTCB SCD SCO1 SEC22A SEC23IP SELENOW SLC25A25 SLC50A1 SMARCAL1 SMARCE1 SMC3 SNAPC3 SNRNP40 SNRPA SNRPB SNRPC SNUPN SPAG7 SRP68 SSB SUSD3 TACO1 TERF2 THYN1 TIMM23 TIMM29 TMEM101 TMEM126A TMEM147 TOMM22 TRAPPC4 TRIP11 UBAP2 UBE2G1 UBR7 UQCC4 UQCR10 URM1 UTP14C VDAC1 VKORC1 WDR33 WDR7 YWHAQ ZNF593 ZNF770 ZNHIT3 ZSCAN21

Column: JEM_20190185_TableS1.xlsx-Table_S9-Unnamed_29
Caption: Tables S1-S9 (XLS)
Genes (54): ACAD11 ACYP1 ADHFE1 ALG13 AMT CAPRIN2 CEP95 COX19 CSTF3 DIDO1 DNAH1 DUSP8 FANCD2 FHIP2B FNBP4 GALK2 INPP5E KIFC2 LUC7L3 MC1R METTL3 MLLT6 MRI1 MRPS25 MTMR10 NAA16 NKTR NPHP3 NRBP2 NSUN5 OGT PAN2 PCED1A PLA2G4B PRP4K RBM6 SGSM2 SLC11A2 SMAD3 SNRNP70 STK36 SUGP2 SYNJ2BP TARDBP TSPYL2 TTC31 TUBGCP6 VAMP1 WDR19 WDR59 ZMIZ2 ZMYM3 ZNF789 ZNF83

Column: JEM_20190185_TableS1.xlsx-Table_S9-Unnamed_30
Caption: Tables S1-S9 (XLS)
Genes (57): ABCA1 ACTA2 ADAR ASPRV1 BST2 BTN3A1 C1QA CARD16 CASP1 CHMP5 CPT1B DHRS9 DRAP1 DYNLT1 ETV7 GADD45B GBP2 HSH2D IFI16 IRF9 ISG20 LGALS9 LHFPL2 MDK NBN NCOA7 NMI NT5C3A NTNG2 NUB1 PARP10 PHF11 PSMB9 RBCK1 REC8 RHBDF2 RNF213 SAMD9 SP100 SP110 SP140 SRBD1 TAP1 TAP2 TCN2 TDRD7 TMEM140 TRAFD1 TRANK1 TRIM21 TRIM25 TRIM38 TRIM5 TRIM56 UNC93B1 ZC3HAV1 ZNFX1

Column: JEM_20190185_TableS1.xlsx-Table_S9-Unnamed_31
Caption: Tables S1-S9 (XLS)
Genes (166): ACOT13 ANKRD37 ARHGAP15 ASCC1 ATP5MF ATP5PD ATP6AP2 ATP6V1H AUH BACC1 BCAP29 BTK C17orf58 C18orf21 CBX3 CCDC47 CCZ1B CD48 CDK7 CHCHD1 CIAO2A CLINT1 CLP1 CMAS COMMD2 COMMD8 COPB1 COPE COX17 COX7B COX8A COXFA4 CSRNP2 CUTC DDA1 DEF8 DIPK2A DLD DPM1 DPP3 DTNBP1 DYM DYNC1I2 DYNLRB1 EBPL EMC7 ENSA ENY2 ERICH1 ERLEC1 ETFDH FBXO28 GCNT1 GSKIP GTF2A2 GTF2E1 GTF2F2 H2AZ1 HAT1 HIGD1A IMPA1 INTS12 KCTD18 LIMK1 LMBR1 LRRC57 LSM3 MAGOH MAP2K1 MED7 MFF MINDY3 MMUT MOB4 MRPL33 MRPS18C MTFMT MTFR1 NDUFV2 NGLY1 NHLRC3 NIPSNAP2 NOL7 NUDT5 P4HB PDCD10 PEX13 PEX2 PFN1 PIGF PLAA PLAC8 PLGRKT PPCS PPP2CB PPP2R5C PRDX6 PSMA1 PSMA4 PSMA6 PSMB4 PSMB6 PSMC1 PSMC6 PSPC1 PTBP2 RAB11FIP2 RAD23B RBM18 RCHY1 RER1 RNF145 RNF181 RNF19A RNF7 ROMO1 RTCA SAR1B SAT2 SC5D SCFD1 SDHD SEC23B SEC61G SERP1 SF3B6 SLBP SLC25A46 SLC30A9 SLC35B3 SLC35F6 SLC39A1 SLC4A1AP SLFN11 SNX2 SREBF2 SRP19 STAU2 TBCA TIGAR TM2D1 TMCO1 TMED5 TSLIG2 TXNDC17 U2AF1 UBA6 UBE2E1 UBE2K UBE2Z UQCRB UQCRC1 UQCRFS1 USO1 USP48 VAMP4 VAMP7 VBP1 VPS25 VPS35 WDR41 WDR55 WTAP YME1L1 ZKSCAN1 ZNF207

Column: JEM_20190185_TableS1.xlsx-Table_S9-Unnamed_32
Caption: Tables S1-S9 (XLS)
Genes (52): ABHD5 ABTB1 ANPEP ARAP3 ATG16L2 AVIL C3orf62 CDC42EP2 CEP63 CMTM2 COL18A1 CYP27A1 DAPK2 DEF8 DNAAF11 DPEP2 DPEP3 F2RL1 FBXL13 HAL HIP1 IKBIP ITGA5 KIF27 MAK MAP7 MPZL1 NHSL2 NLRX1 NPL NUAK2 OGFRL1 PECAM1 PLEKHG3 PPM1F PTGS2 RAB11FIP1 RCN3 REM2 RESF1 RGS2 RPGRIP1 RUBCNL SIGLEC10 SLC45A4 ST3GAL6 SULF2 TACC3 TMEM121B TNFSF14 TREM1 WLS

Column: JEM_20190185_TableS1.xlsx-Table_S9-Unnamed_33
Caption: Tables S1-S9 (XLS)
Genes (22): ARG1 AZU1 BPI CAMP CEACAM6 CEACAM8 COL17A1 CTSG DEFA1B DEFA4 EIF1AY ELANE HLA-DRB1 HLA-DRB5 HP LTF MMP8 MPO MS4A3 OLR1 RETN TCN1

Column: JEM_20190185_TableS1.xlsx-Table_S9-Unnamed_34
Caption: Tables S1-S9 (XLS)
Genes (58): ACTR3 AFTPH AMY1C ANXA4 ARHGAP18 ATP11C C1GALT1 CAPZA1 CARD16 CAST CCDC90B CCNL1 CCZ1B COPS2 CWC22 DAPP1 DENND6A DYNC1LI1 EAF1 ERGIC2 FGFR1OP2 GLRX2 GTF2H1 HECA HLA-G HNRNPH2 IDS KATNBL1 KPNA2 LYSMD3 MCTS1 MOB1B NXT2 PIK3AP1 PIK3CA PNPLA8 PPM1B RAB33B RBM7 REL ROCK1 SACM1L SEC24D SLC40A1 SNAP23 SPIN4 SRPK2 STARD3NL SYAP1 TAB2 TDP2 USP25 USP6 WASHC4 WIPF1 WSB2 ZBTB2 ZFP36L1

Column: JEM_20190185_TableS1.xlsx-Table_S9-Unnamed_35
Caption: Tables S1-S9 (XLS)
Genes (90): AK1 AKT1S1 AP2S1 ARL4A ATG9A B4GALT3 BAG6 BMP2K C9orf40 C9orf78 CAPN5 CCDC124 CCNDBP1 CREG1 CYB5A DCAF6 DCUN1D1 DENND1A EIF1 EIF1B EIF4EBP2 ELOB ERAL1 FEM1A FHL2 FOXO3 GABARAPL2 GCLC GDE1 GID4 HK1 HSPB1 IFT52 ISCA1 ISCU JAZF1 JUND KAT2B LHPP MACO1 MARF1 METTL22 MYG1 NCOA4 NME4 NTAN1 NUP98 OR2T8 PA2G4 PCBP2 PIGQ PIP5K1B POC1B POLR1D PSME4 REXO2 RGS10 RIOK3 RNF14 RNF175 RSRC1 SNX3 SPMIP2 SRSF8 SRXN1 ST13 ST7 STAU1 SWT1 TBC1D22B TERF2IP TM7SF2 TMEM183A TRAK2 TRIP12 UBAC1 UBE2F UBE2H UBE2M UBE2V1 UBFD1 UBQLN1 UCP2 VPS28 VTI1B WDR45 WNK1 YY1AP1 ZMAT2 ZRANB1

Column: JEM_20190185_TableS1.xlsx-Table_S9-Unnamed_36
Caption: Tables S1-S9 (XLS)
Genes (97): AASDHPPT ACADM ADA2 ADSS2 ALYREF ANAPC10 APOBEC3F ARL5A ATG4C BTN3A2 CACYBP CCNC CCT6A CCT7 CDC42SE2 CDKAL1 CDKN2AIP CEP120 CFAP298 CLASP2 CLIP4 CNIH1 CYP20A1 DBR1 DCK DDX47 DHX9 DUT ECD EEF1B2 FAF1 FBXO3 FBXO32 FNTA FYN GABPB2 GART GATD3 GTF2H3 HAUS1 HDIP1 HLTF ITGA4 ITGB1 KPNA2 LACTB2 LIPT1 MANEA MAT2B MCEE MDFIC MRPL45 NACA NCK1 NDUFA12 NEDD1 NGDN NUP35 OPN3 OSTC PIGK PPA1 PRKACB PSMA1 PSMC4 PTPN22 PTPRC RABL3 RBM12 RBM4 RPE RPL26L1 RPL6 RPL9 RPLP0 RRP7A SDHA SFR1 SLC25A26 SLC30A5 SLC39A6 SNRPD3 SNURF SNX5 SRP9 STT3B TAF1B TCP1 THAP1 TMED10 TMEM38B TMPO TPRKB TVP23B UFL1 USP1 UTP14A

Column: JEM_20190185_TableS1.xlsx-Table_S9-Unnamed_37
Caption: Tables S1-S9 (XLS)
Genes (225): AAR2 ABCB7 ABHD10 ABHD14A ADO AGA APEX1 API5 ARHGEF18 ASTE1 ASXL1 ATG14 ATP1A1 ATP6V1E2 B3GALT6 BAZ1B BCOR BEX4 BLOC1S5 BRI3BP C10orf88 CAMSAP1 CCAR2 CCDC14 CCDC6 CCDC66 CCNQ CCT6A CDC23 CFAP298 CLNS1A COIL COMMD6 COPZ1 COQ6 COX20 CRY2 CWF19L2 CYB561A3 CYP2R1 DBT DDX10 DDX28 DDX46 DFFB DKC1 DNPH1 DROSHA DYNC2I1 DYRK4 EDF1 EEF2 EIF2B1 EIF3D EIF3E EIF3F EIF3H EIF3K EIF3L EIF4B ELAC2 ELAPOR2 EMG1 ENPP4 EXOC2 FAM168B FAM216A FARS2 FOXO1 G3BP1 GFM1 GIMAP7 GNPTAB GOLPH3L GPN1 GRHPR GTF3C2 HACD2 HACD3 HACL1 HIGD2A HINT1 HMG20A HNRNPA0 HSPA8 HTATSF1 ILF2 ITPR1 JADE1 KLHL42 LEPROTL1 LETMD1 LGTN LLGL1 LNX2 MAPKAPK5 MATR3 METAP1 METTL18 MEX3C MFNG MFSD6 MGMT MLLT10 MOAP1 MRFAP1L1 MRPL43 MRPL48 MRPL49 MRPS21 MRPS35 MRPS6 MSANTD4 NAA15 NABP2 NAE1 NCOA5 NDUFV1 NIT2 NOA1 NOP14 NOSIP NSA2 NSMCE4A NUDT21 NUP155 NUP54 NUP88 OARD1 ODF2 ORC3 PAFAH2 PDCD2 PDS5A PELP1 PEX1 PHB2 PHYH PLRG1 PMPCA POGLUT1 POLR1C PPP1R2 PRPF31 PRPF8 PRPS1 PRPSAP2 PSIP1 PUS3 RAB22A RANGRF RAPGEF6 RASA3 RBBP9 RBM12 RBM15B RBM17 RBM4B RDH14 RMDN3 RNMT RPAIN RPL15 RPS6 RSL1D1 SAMM50 SERBP1 SERGEF SET SETD1A SETMAR SIVA1 SKIC8 SMIM19 SMYD3 SNX29 SNX5 SS18L2 SUCLG2 SUN2 SUPT16H TATDN1 TCEAL8 TDRD3 TENT4A TEX264 THOC1 TIPE1 TM2D2 TMEM160 TMEM209 TMEM245 TPP2 TRAF3IP3 TRAPPC6A TRIAP1 TRIM28 TRIM44 TRRAP TTC19 TTC39C TYW1 UQCRC2 USP14 UXT VMA22 VPS13A VPS36 WDR6 ZBTB14 ZBTB24 ZBTB4 ZC3H14 ZCCHC3 ZMYM4 ZMYM6 ZNF211 ZNF227 ZNF480 ZNF569 ZNF614 ZNF615 ZNF644 ZNF800 ZNHIT3

Column: JEM_20190185_TableS1.xlsx-Table_S9-Unnamed_38
Caption: Tables S1-S9 (XLS)
Genes (138): ABRACL ACAA2 ACTR6 ALG5 ARV1 ATAD1 ATP23 BCCIP BET1 BFAR C12orf43 CCDC91 CCNG1 CCT8 CD69 CEP20 COPS4 COX6C CSTF2 CX3CR1 CYB5B DAAM1 DCUN1D5 DDX21 DERL1 DHX36 DNAAF2 DNAJC15 DNAJC24 DNM1L DSTN DTWD1 DYNLT3 EIF1AX EIF3J EIF3M EMP1 ESD FSAF1 GGCT GRPEL1 HMGN1 HNRNPD HPRT1 HSP90AA1 HSPD1 HYLS1 IGBP1 IMMT ITGB1BP1 KANK1 KCTD6 KIFBP KLHL7 KTI12 LIAS LSM8 LYAR MAPK6 MAPK9 MCUB METTL5 MITD1 MPC1 MRPL13 MRPL18 MRPL19 MRPL21 MRPL30 MRPL51 MRPS28 NDUFAB1 NDUFAF6 NDUFC1 NDUFS4 NME7 NOP56 NTPCR NUCB2 PBDC1 PCGF1 PCGF6 PDCD2 PDCD4 PDCD5 PDHB PDHX PHAX PIGV PON2 PPA2 PRORP PROSER1 PSMA2 PSMA5 PSMC2 PSMD14 PSMG1 PSMG2 PTGER2 RBM26 RBM34 RBMX RDX RPF1 RTRAF SCOC SDAD1 SDE2 SEC31A SLC25A12 SLC39A8 SLIRP SPCS1 SRSF3 SS18 SSBP1 STAMBPL1 SUB1 SYNCRIP TCF12 THAP12 TRIM37 TRIT1 TRMT10C TRNT1 UAP1 UBE2D4 UCHL3 UCHL5 UPF3B VKORC1L1 WASHC3 WDR33 YAE1 ZNF518B ZNF791 ZUP1

Column: JEM_20190185_TableS1.xlsx-Table_S9-Unnamed_39
Caption: Tables S1-S9 (XLS)
Genes (131): ACAP2 ADAM19 APPL2 ARHGAP9 ATP6V1A ATXN1 BICD2 BID BLTP3B C7orf25 C9orf72 CAMK2G CARD8 CBL CD93 CDK5R1 CELF2 CHMP1B CLEC4A CNPY3 COP1 CORO1C CPD CPQ CRK CTSS CXCL16 CYBRD1 CYRIA DDX3X DHRS12 DHRS7 EGLN1 ELF1 ERGIC1 EXTL3 FCGR2B FCGRT FNIP1 GOLGA7 GOLM2 H3-3B HBP1 HLA-E HMGCR HPSE HSD17B11 HSDL2 HSPA1L ICAM3 IDS IGF2R IMPA2 INPP5A IQGAP1 ITM2B JAML KBTBD7 KDM5B KIAA0232 KIAA0513 KLHL21 LEPROT LMBRD1 LONRF1 MANBA MAP2K4 MAP3K2 MAP4K4 MBOAT1 MBP MFSD1 MPZL2 MYO5A NCOA1 NSMAF NUP214 NUP50 OSBPL8 PBX2 PGM1 PHF2 PIK3CD PISD PLXDC2 PPP3CA PPT1 PRDM8 PRMT5 PTPRE PYCARD RAB27A RAF1 RBPJ RGL2 RGS18 RNASET2 RNF130 RRM2B S100A4 SERINC1 SLC15A4 SLC44A2 SLC9D1 SPAG9 SPATA2L SPOPL STAT6 STXBP3 STXBP5 SULT1A1 SUPT4H1 SUSD6 TBL1X TGFBR2 TMCC3 TMEM43 TMF1 TMX4 TOPORS TPRG1L TRIM8 UBE4B UBR2 VAV3 VCPKMT ZBTB18 ZBTB34 ZDHHC7 ZNF217 ZNF746

Column: JEM_20190185_TableS1.xlsx-Table_S9-Unnamed_40
Caption: Tables S1-S9 (XLS)
Genes (104): AARS2 ANAPC4 ANKMY1 AP4B1 ASB1 ATP5IF1 BRD9 CEP192 CHD1L CNOT11 CPSF1 CPSF4 CRYZL1 CTC1 CXXC1 DMAP1 E4F1 EDC4 EIF2B5 ENTR1 EXOSC10 EXT2 EZR FAAP20 FAM219B FAM43A FASTKD4 FCSK GNE GPD1L GPN2 HEATR5B HNRNPDL HNRNPH1 IKBKB ILKAP KAT2A KDM1A KDM2B KRTCAP2 LEMD2 LRRC14 LRRC41 LTO1 LUC7L MACF1 MEF2D MFSD8 MIEF1 MMS19 MUTYH MZF1 NAXD NFATC3 NFX1 NOL8 NPRL2 NSUN6 NT5C NUP133 NUP42 NUP85 PARP6 PHRF1 POLE POLG POMT1 PPIE PRKRIP1 RAB11FIP3 RBL2 RBM14 RING1 RNF126 RRP8 RUSC1 SCRIB SHMT1 SLC37A4 SMDT1 SNAPC4 STK25 STX2 TAF1C TAF2 TIMM22 TJAP1 TMX2 TSC1 TTC13 TTF2 TUBGCP4 TULP4 TUT4 TXLNA UNK USPL1 ZCCHC14 ZDHHC14 ZDHHC16 ZDHHC8 ZNF142 ZNF512 ZNF526
